Paper: PMC5337622
Gene lists read by software from the paper's tables and supplementary files (Rummagene). Names were converted to human gene symbols, whatever the organism studied; row order is not kept.

Column: oncsis20171x14.docx-0-Gene
Caption: Click here for additional data file
Genes (17): ADI1, KCTD12, ALDH3B2, H2BC14, CROT, TNC, NCOA4, SWAP70, NEK6, GAPDH, S100A9, SAA1, HMGCS1, TLN2, TMPRSS4, COLGALT1, CLDN7
